Gene lists read by software from the paper's tables and supplementary files (Rummagene). Names were converted to human gene symbols, whatever the organism studied; row order is not kept.

Genes (34): TP53, CSF1R, PRPF40B, ATM, EZH2, SMC3, ASXL1, KRAS, CALR, KIT, SF1, SRSF2, NRAS, RUNX1, PPM1D, RAD21, NPM1, U2AF2, BRAF, GNAS, MYD88, JAK2, DNMT3A, STAT3, SF3A1, MPL, U2AF1, IDH2, IDH1, SF3B1, TET2, FLT3, CBL, GNB1
Column: 41467_2026_77934_MOESM3_ESM.xlsx-SD1-Unnamed_4

Genes (10): RUNX1, SRSF2, ZRSR2, PPM1D, TET2, ASXL1, DNMT3A, TP53, IDH2, SF3B1
Column: 41467_2026_77934_MOESM3_ESM.xlsx-SD3-Supplementary_Data_3_Summary_statistics_from_survival_analysis_showiing_associations_between_specific_CH_subtypes_and_disease_in_the_discovery_cohort; 41467_2026_77934_MOESM6_ESM.xlsx-Fig2A-Figure_2A_Associations_between_CH_subtypes_and_disease_in_the_discovery_cohort

Genes (7): SF3B1, SRSF2, ASXL1, TET2, NRAS, IDH2, DNMT3A
Column: 41467_2026_77934_MOESM3_ESM.xlsx-SD5-Supplementary_Data_5_Sensitivity_analysis_adjusting_for_coronary_heart_disease_CHD_chronic_kidney_disease_CKD_and_chronic_liver_disease_CLD; 41467_2026_77934_MOESM3_ESM.xlsx-SD7-Supplementary_Data_7_Sensitivity_analysis_excluding_all_individuals_with_any_prior_cancer_diagnosis_UKBB

Genes (6): SF3B1, SRSF2, DNMT3A, ASXL1, NRAS, TET2
Column: 41467_2026_77934_MOESM3_ESM.xlsx-SD12-Unnamed_1; 41467_2026_77934_MOESM6_ESM.xlsx-Fig4A-Unnamed_1

Genes (5): PER3, FLT3LG, APP, CD36, FLT3
Column: 41467_2026_77934_MOESM3_ESM.xlsx-SD20-Supplementary_Data_20_Plasma_proteomic_associations_with_clonal_haematopoiesis_and_CH_gene_subtypes

Genes (10): ATM, BCORL1, SF3B1, TP53, TET2, PPM1D, BCOR, KDM6A, DNMT3A, ASXL1
Column: 41467_2026_77934_MOESM6_ESM.xlsx-Fig1B-Figure_1B_Variant_counts_by_gene_and_consequence_annotation

Genes (5): TET2, SRSF2, ASXL1, DNMT3A, SF3B1
Column: 41467_2026_77934_MOESM6_ESM.xlsx-Fig2D-Figure_2D_Clone_size-dependent_risk_of_SBI_and_haematological_cancer; 41467_2026_77934_MOESM6_ESM.xlsx-FigS3A-Supplementary_Figure_3A_Binned_validation_meta-analysis_AoU_MGBB_with_columns; 41467_2026_77934_MOESM6_ESM.xlsx-FigS3B-Supplementary_Figure_3A_Continuous_VAF_validation_meta-analysis

Genes (43): MYD88, ASXL1, ATM, IDH1, BCORL1, CSF1R, EZH2, PHF6, PIGA, CALR, U2AF2, STAG2, FLT3, KRAS, JAK2, BRAF, KDM6A, IDH2, U2AF1, DNMT3A, TP53, GNAS, GNB1, RUNX1, KIT, BRCC3, CBL, SMC3, TET2, SMC1A, PRPF40B, NRAS, STAT3, NPM1, MPL, PPM1D, SF1, RAD21, BCOR, SF3B1, ZRSR2, SRSF2, SF3A1
Column: 41467_2026_77934_MOESM6_ESM.xlsx-FigS2-Unnamed_1

Paper: PMC13737001
